Source: Rummagene, which extracts columns of genes from supplementary tables. Genes are given as human symbols even where the study used another organism, and not in the table's order.

Genes (8): TNFAIP3 MMP9 TNFSF10 TNFRSF1A TNFSF9 IL10 MMP2 CCL2
Column: nutrients-15-04150.nxml--Gene
Caption: at least three technical replicates. The primer sequences utilized for Q-PCR are shown in **Table 1**  Primers for real-time PCR analysis in miceIL-1βIL-10MCP-1TNF-αTNFSF10TNFSF9TNFRSF1ATNFAIP3MMP2MMP9

Paper: PMC10574575
